Paper: PMC8318731
Gene lists read by software from the paper's tables and supplementary files (Rummagene). Names were converted to human gene symbols, whatever the organism studied; row order is not kept.

Column: jir-14-3555.nxml--Genes
Caption: at 58°C, for 40 cycles. The primer sequences used for PCR are shown in **Table 1**  For qRT-PCR Study of PrimerMMP-1MMP-3MMP-13TIMP-1Caspase 3BAXTNF-aGAPDH
Genes (6): BAX, GAPDH, MMP13, MMP3, TIMP1, TNF
